Paper: PMC11058644
Gene lists read by software from the paper's tables and supplementary files (Rummagene). Names were converted to human gene symbols, whatever the organism studied; row order is not kept.

Column: DataSheet_1.docx-1-CD_designation
Genes (15): KLRK1 NCR1 NCAM1 CD38 CD27 KIR2DS1 PDCD1 CD2 CXCR4 TNFRSF9 KLRD1 CD28 CXCR3 KLRC2 SELL

Column: DataSheet_1.docx-1-Alternative_name
Genes (14): KLRD1 KIR2DL1 KLRK1 KIR2DS4 CXCR3 CD28 SELL CD38 KLRC2 CD2 CD27 KLRC1 CXCR4 NCAM1
